Gene lists read by software from the paper's tables and supplementary files (Rummagene). Names were converted to human gene symbols, whatever the organism studied; row order is not kept.

Genes (1130): AAK1, ABCA13, ABCB1, ABCD1, ABHD12B, ABLIM1, ABTB1, ACACB, ACADSB, ACOX2, ACSL1, ACSS3, ACTA2, ACVR2A, ACVR2B, ACVRL1, ACYP2, ADAM23, ADAM28, ADAM8, ADAMTS2, ADAMTS4, ADARB1, ADAT2, ADCY4, ADGRE5, ADGRG3, ADHFE1, ADM, ADO, ADRB2, AFF3, AGPAT2, AGTRAP, AHSP, AJAP1, AK5, AKT3, ALAS2, ALDH1A2, ALOX15, ALOX15B, ALOX5, ALOX5AP, ALPK3, ALPL, AMIGO1, AMOT, ANAPC1, ANK1, ANKMY2, ANKRD22, ANKRD26, ANKRD36, ANKRD36C, ANKS6, ANLN, ANPEP, ANXA3, AP3B2, AP4S1, AP5B1, APBA2, APOBEC3B, APOBR, APOL1, APOL4, AQP3, ARG1, ARG2, ARHGAP23, ARHGEF40, ARHGEF9, ARL10, ARMC12, ARMCX2, ASGR2, ASPH, ASPRV1, ATP1B1, ATP2A1, ATP2C2, ATPAF1, AUTS2, AZU1, B3GNT8, BACH2, BATF2, BCAS4, BCL11A, BCL11B, BCL2, BCL2L15, BEX1, BEX4, BICDL2, BMX, BPGM, BPHL, BPI, BRCA2, BRIP1, BSND, BTBD19, BTNL3, C10orf105, C15orf61, C1QA, C1QB, C1QC, C1QTNF3, C1orf21, C1orf226, C1orf74, C2, C5orf63, CA1, CA12, CA4, CA5B, CACNA2D4, CACNG6, CAMK4, CAMKK1, CAMP, CAPN13, CAPRIN2, CARMIL1, CASP6, CAVIN1, CBLB, CBS, CCDC136, CCDC141, CCDC194, CCDC50, CCDC66, CCDC88B, CCL23, CCNA1, CCND2, CCNJL, CCR6, CCSER2, CD14, CD160, CD163, CD177, CD2, CD24, CD244, CD3G, CD40LG, CD63, CD84, CD8B2, CD96, CDA, CDC23, CDCA2, CDCA5, CDHR3, CDK1, CDKN1A, CDT1, CEACAM1, CEACAM4, CEACAM6, CEACAM8, CEBPD, CENPA, CENPV, CEP126, CEP41, CES1, CETP, CFAP36, CFAP44, CFAP45, CFAP58, CFAP77, CFH, CFL2, CFP, CHD6, CHIT1, CHMP7, CIMAP1B, CITED4, CKAP4, CKLF-CMTM1, CLDN9, CLEC11A, CLEC18A, CLEC2D, CLEC4E, CLEC5A, CLNK, CLTCL1, CLU, CMC4, CMPK2, CMTM5, CNKSR2, CNR2, CNTNAP1, COL17A1, COL1A1, COL1A2, COL7A1, COL9A2, COLGALT2, COMMD3-BMI1, COQ10A, COX11, CR1, CR1L, CR2, CRISP2, CRISP3, CRISPLD2, CRTAM, CRYZ, CSF3R, CST7, CTRL, CTSD, CTSG, CWF19L2, CXCL16, CYP17A1, CYP4V2, CYSLTR2, CYSTM1, CYYR1, DAAM2, DCAF1, DDAH2, DDHD2, DDR2, DEFA1, DEFA1B, DEFA3, DEFA4, DENND11, DENR, DEPDC1, DEPDC1B, DGKE, DHRS13, DHRS9, DHX34, DIMT1, DMRTC2, DNAAF10, DNAH10, DNAH14, DNAJC16, DNAJC18, DNM1, DOC2B, DOCK1, DOCK10, DOK3, DOK6, DRC2, DRC8, DTHD1, DUSP1, DUSP28, DYNC1I1, DYNLT5, DYRK2, DYRK3, DYRK4, DYSF, E2F1, E2F5, E2F8, EBF1, ECE1, ECHDC3, ECI2, ECM1, EEF2K, EEIG1, EFCAB12, EGF, EGFL7, EIF2AK2, EIF4A2, ELANE, ELAPOR2, ELOVL3, ELP2, EMID1, EMILIN1, EML6, ENPP3, EP400, EPCAM, EPHA4, EPHB2, EPHX2, EPSTI1, ERFE, ERG, ERMP1, ERVW-1, ESAM, ESPL1, ESYT2, ETS1, ETV4, ETV7, EXOG, F12, F2RL2, FAAH2, FAM117B, FAM162A, FAM209B, FAM20A, FARP2, FBLN5, FBXL22, FBXO21, FBXO25, FBXO32, FBXO6, FCAR, FCGR1A, FCRL3, FDXACB1, FES, FFAR2, FFAR3, FGFBP3, FGFR4, FHDC1, FIGN, FITM2, FKBP5, FKBP9, FLNB, FLOT1, FLOT2, FLT1, FLT3, FMNL3, FNBP4, FOLR3, FOXD4L1, FOXP1, FSTL3, FUT7, FZD5, G0S2, G6PD, GAA, GADD45A, GADD45B, GADD45G, GALNT14, GARRE1, GAS2L1, GAS7, GBA1, GBP1, GBP6, GDF11, GDF15, GEMIN6, GLDN, GLOD4, GLS2, GLT1D1, GMPR, GOLGA8A, GOLGA8B, GPA33, GPATCH11, GPER1, GPR18, GPR183, GPR19, GPR42, GPR84, GPRASP1, GRAMD1A, GRB10, GREP1, GRINA, GRN, GSDMB, GSDME, GSN, GSTA4, GTF2H2, GYG1, GYPA, GYPB, GZMA, GZMK, H2AC8, H2BC17, H2BC5, H2BC7, H2BC8, H2BC9, H4C8, HABP4, HACD3, HACL1, HBD, HELZ2, HERC5, HGF, HHAT, HJURP, HK3, HLA-C, HLA-DOA, HLX, HNRNPH1, HOMER3, HOPX, HP, HPD, HPN, HRH2, HROB, HSPA1A, HSPA1B, HSPA6, HTRA3, ICA1, IFFO2, IFI35, IFI44, IFI44L, IFI6, IFIT1, IFIT1B, IFIT2, IFIT3, IFITM1, IFITM10, IFITM2, IFITM3, IFT38, IGFBP2, IHO1, IL18R1, IL18RAP, IL1R1, IL1R2, IL1RN, IL24, IL34, IL5RA, IL7R, IMMP2L, INHBA, INHBB, INSC, INSL3, IRAK3, IRF2BPL, IRF7, IRS2, ISG15, ITGA2B, ITGA7, ITGA9, ITGAM, ITK, ITM2A, ITPK1, JDP2, KAT14, KCND1, KCNE1, KCNG2, KCNH3, KCNMA1, KCTD14, KCTD7, KDSR, KIAA1671, KIF18B, KIF20A, KIF5C, KIFC1, KIFC3, KLF12, KLHDC1, KLHDC8A, KLHDC8B, KLHL20, KLHL3, KLRB1, KLRC2, KLRF1, KLRG1, KLRK1, KMT2A, KRABD5, KREMEN1, L3MBTL1, LAMC1, LANCL1, LAX1, LBH, LCN2, LEF1, LEPR, LETMD1, LGALS9C, LGALSL, LHX1, LIAS, LILRA5, LILRA6, LILRB3, LILRB5, LMTK1, LOC102723475, LOC124904411, LOC400499, LOXHD1, LOXL1, LPAR2, LPO, LRFN1, LRG1, LRIG1, LRP10, LRRC1, LRRC39, LRRC70, LRRN1, LRRN3, LTB4R, LTF, LY6E, LY6G6C, LY6G6F, LYRM2, LYRM7, LYVE1, MAB21L3, MACIR, MAFG, MAGEE1, MAN1C1, MAN2A2, MANSC1, MAOA, MAP1A, MAP1S, MAP3K9, MAPKAPK5, MBOAT7, MCAM, MCEMP1, MDK, MDN1, MEFV, METAP1, METAP1D, METTL2A, MGAM, MGAM2, MGLL, MIIP, MINAR1, MIS12, MISP3, MKI67, MLLT3, MMP25, MMP8, MMP9, MMRN1, MPIG6B, MPO, MPRIP, MROH6, MRPL45, MS4A1, MS4A3, MS4A4A, MSANTD2, MSRB1, MSRB2, MSRB3, MT2A, MTA3, MTARC1, MTERF4, MTR, MTRFR, MX1, MX2, MXD3, MXRA8, MYBL1, MYBPC3, MYCL, MYL9, MYO10, MYO6, MYO7A, MYO7B, NAA35, NADK, NAP1L1, NAPA, NAPEPLD, NATD1, NBEAL2, NCBP2, NCF1, NCF4, NDFIP2, NDUFB5, NEBL, NECTIN2, NELL2, NFAM1, NFATC2, NFE2, NIF3L1, NIPA1, NLRC4, NLRP12, NLRP6, NLRX1, NMT2, NNMT, NOG, NOS1AP, NPAS2, NQO2, NR1D2, NR3C2, NRCAM, NRN1, NT5DC4, NT5E, NTNG2, NTSR1, NUBPL, NUCKS1, NUPR1, NVL, OAS1, OAS3, OASL, OLAH, OLFM2, OLFM4, OLIG2, OLR1, OPLAH, OPRL1, OR5K2, ORC5, ORM1, OSBP2, OSBPL10, OSBPL6, OSCAR, OSGEPL1, OSM, OTOF, OTUD7A, OXNAD1, P2RX1, P2RY10, P4HA2, PADI4, PAFAH2, PAIP2B, PALS2, PANX2, PAQR6, PAQR8, PARP10, PASK, PCOLCE2, PCSK9, PDCD4, PDE2A, PDE6B, PDE7A, PDLIM7, PEAK3, PEAR1, PEBP1, PER1, PER3, PFKFB2, PFKFB3, PFKFB4, PGD, PGLYRP1, PGRMC2, PHC1, PHC2, PID1, PIGH, PIGL, PIGP, PIWIL4, PLA2G7, PLAAT5, PLAU, PLEKHA1, PLEKHA5, PLIN3, PLIN4, PLIN5, PLK1, PLOD1, PLOD2, PLPP1, PLPP3, PLPP5, PLPP6, PLPPR3, PLSCR1, PLTP, PLXDC1, PLXNA4, PLXNB3, PML, PMP22, PNPLA1, PNPLA4, POGLUT1, POLR1E, POR, POU6F1, PPARA, PPARG, PPIAL4G, PPIAL4H, PPIL1, PPIP5K1, PPP1R16B, PPP3CC, PRAM1, PRKCA, PRKCH, PRKRA, PRRG4, PRRT4, PRTN3, PRXL2A, PTCD3, PTGDR, PTGDR2, PTGFR, PTGR1, PTX3, PURA, PYGL, PYGM, QSOX1, RAB13, RAB20, RAB28, RAB36, RAB40B, RAB42, RAB6B, RAB9B, RAD1, RAD18, RADX, RALGAPA1, RAMACL, RASGRF2, RASGRP1, RCAN3, RCN3, RCVRN, REEP2, REM2, RETN, RFX2, RGL4, RGMA, RGS16, RHAG, RHOG, RHOH, RIC3, RIOX2, RNASE1, RNASE2, RNASE3, ROPN1L, RORA, RP1L1, RPF2, RPH3A, RPH3AL, RPL10A, RPL12, RPL14, RPL19, RPL22, RPL23A, RPL27A, RPL32, RPL37, RPL37A, RPL38, RPS13, RPS18, RPS20, RPS25, RPS4X, RPUSD4, RSAD2, RSPH14, RSPH9, RTKN2, RTN2, RUNDC3A, RYR2, S100A12, S100A8, S100A9, S100P, S1PR4, SACK1A, SAMD14, SAP25, SAP30, SBNO2, SCD5, SCN1B, SCN5A, SDR42E1, SECTM1, SELP, SEMA3B, SEMA4A, SEMA6B, SEPTIN11, SEPTIN4, SEPTIN5, SEPTIN6, SEPTIN8, SERINC2, SERPINA1, SERPINB10, SERPINE1, SERPING1, SET, SETBP1, SETD6, SFMBT1, SFXN2, SGCD, SGK1, SH3PXD2A, SH3PXD2B, SH3YL1, SHISA7, SHKBP1, SHROOM2, SHROOM4, SIAH2, SIGLEC1, SIGLEC11, SIGLEC14, SIPA1L2, SLAMF1, SLAMF6, SLC11A1, SLC16A3, SLC1A3, SLC20A2, SLC22A4, SLC24A1, SLC24A3, SLC25A17, SLC25A18, SLC25A26, SLC26A6, SLC26A8, SLC28A3, SLC2A11, SLC2A3, SLC2A5, SLC30A4, SLC38A1, SLC5A10, SLC5A9, SLC66A2, SLC7A6, SLC9A5, SLCO4A1, SLIT1, SLPI, SMAD3, SMAP2, SMARCD3, SMIM10L2A, SMKR1, SMPD3, SMPDL3B, SMTNL1, SNED1, SNRPA1, SOCS3, SOCS7, SOFU1, SORCS2, SORT1, SOX6, SPACDR, SPAG4, SPATC1, SPATS2L, SPC25, SPEF2, SPI1, SPMIP4, SPTA1, SPTB, SQOR, SRSF7, SSBP2, ST6GAL1, ST6GALNAC3, ST8SIA1, STARD9, STAT4, STOM, STOX2, STPG4, STRBP, STXBP2, SUCNR1, SULT1A2, SUN1, SYN2, SYNGAP1, TACSTD2, TAP1, TARM1, TARS3, TBC1D4, TBC1D8, TBKBP1, TC2N, TCF7, TCIRG1, TCN1, TCN2, TDRD9, TEF, TESPA1, TFEB, TFPI, TGFB1, TGFB3, TGFBR3, TGM2, THBS1, THEM4, THNSL1, TIAM1, TIMCC, TIMM10, TIMM10B, TIMM21, TIMM9, TIMP1, TIMP4, TLCD4, TLN1, TLR2, TLR5, TMC4, TMC5, TMCC2, TMEM116, TMEM119, TMEM132D, TMEM140, TMEM243, TMEM38A, TMEM50B, TMEM52B, TMEM54, TMEM88, TMEM91, TMIGD3, TMT1B, TNFAIP6, TNFRSF12A, TNIK, TNNT3, TNRC6C, TOM1, TOX, TP53I11, TP53I3, TPST1, TPX2, TRABD2A, TRAF1, TRAF5, TREML1, TREML4, TRIP13, TRPM2, TSEN15, TSHZ1, TSLIG3B, TSPAN9, TSPO, TTC12, TTC19, TTC24, TTC3, TTC34, TWIST2, TXK, TYMP, UBE2C, UBTD1, UFSP2, UNC13D, UNC5A, UNC93B1, UPK3B, UPP1, URI1, UTP15, UTP25, VANGL2, VNN1, VPS9D1, VSIG1, VSIG4, VSIG8, VSIR, WBP2NL, WDR27, WFDC1, XIRP2, XK, XPA, YOD1, YPEL1, ZBED2, ZBP1, ZBTB16, ZBTB40, ZBTB5, ZBTB8A, ZCCHC18, ZDHHC12, ZDHHC19, ZFP14, ZFP28, ZFP62, ZFP82, ZFP90, ZHX3, ZNF10, ZNF141, ZNF146, ZNF239, ZNF248, ZNF266, ZNF275, ZNF286A, ZNF287, ZNF30, ZNF337, ZNF33B, ZNF347, ZNF382, ZNF416, ZNF419, ZNF420, ZNF439, ZNF467, ZNF491, ZNF512, ZNF528, ZNF529, ZNF530, ZNF540, ZNF544, ZNF548, ZNF549, ZNF558, ZNF559, ZNF566, ZNF595, ZNF600, ZNF606, ZNF607, ZNF608, ZNF664, ZNF678, ZNF69, ZNF75A, ZNF766, ZNF787, ZNF792, ZNF80, ZNF827, ZNF831, ZNF853, ZNF875, ZNHIT6, ZSCAN2, ZSWIM5, ZYX
Column: Table_2.xlsx-COVID-19-id
Caption: identified 779 DEGs, where 470 DEGs were upregulated and 309 DEGs were downregulated ( **Supplementary Table S4**)  The differential analysis matrix of TB  Click here for additional data file

Genes (452): AANAT, ABI3, ABTB3, ACO1, ACP6, ACTG1, ADA2, ADAM15, ADCY3, ADPRH, AGRN, AIM2, AKR1B1, ALKBH2, ALKBH7, AMIGO2, ANGPT1, ANKRD22, ANKRD9, ANO6, ANXA10, ANXA3, APOL1, APOL3, APOL4, APOL6, ARAP2, AREG, ARHGEF40, ARID5B, ATF3, ATG2A, ATP9A, BAIAP3, BATF, BATF2, BATF3, BBC3, BEST4, BHLHE40, BMPR2, BMX, BPI, BRCA2, BST2, BTN3A2, BTN3A3, BTNL3, C19orf12, C1QTNF7, C1orf35, C5, CACNA1E, CACNB4, CAMP, CAPG, CARD6, CASP1, CASP4, CASP5, CASP7, CAVIN2, CC2D2A, CCDC194, CCIN, CCL2, CCNJL, CD177, CD274, CD28, CD2AP, CD300E, CD69, CD86, CDKN1C, CETP, CFAP45, CHST2, CIB1, CIITA, CKS2, CLEC4D, CLEC6A, CLN8, CMPK2, CNGB1, CNTNAP3, COL13A1, COQ8A, CPNE5, CPVL, CREB3L2, CRISP3, CRY1, CTH, CXCL8, CYB561, CYP1B1, CYP27A1, DAAM2, DAPP1, DBP, DDX60, DDX60L, DEFB107B, DEXI, DHRS12, DHRS9, DHX58, DLG5, DMRTC2, DNAJB5, DNAJC15, DNMBP, DOT1L, DPPA3, DRC4, DRC8, DTX3L, DUSP2, DUSP5, DUSP7, DUSP8, EFHC2, EFNA1, EGR1, EGR2, EGR3, EIF1AY, EIF2AK2, ENPP4, EPB41L5, EPSTI1, ERLIN1, ETV7, EXOSC4, F3, FABP6, FANCL, FBXO39, FBXO6, FCMR, FCRL1, FERRY3, FGD2, FGF13, FLVCR2, FMNL2, FOCAD, FREY1, FRMD3, FRMD4B, GABBR1, GALM, GATA3, GBP1, GBP2, GBP3, GBP4, GBP5, GBP6, GCH1, GIMAP2, GIMAP6, GNB3, GNGT2, GPR157, GPR162, GPR19, GRAMD1B, GRAMD1C, GYG1, H1-2, H2BC18, H2BC21, H4C3, HBA2, HBB, HBD, HBG2, HERC2, HERC5, HERC6, HES1, HEY1, HIBADH, HLA-DMB, HLA-DPA1, HLA-DPB1, HLA-DRB5, HMOX1, HOXA1, HOXA2, HS2ST1, HSPA1B, HSPH1, IFI16, IFI35, IFI44, IFI44L, IFI6, IFIH1, IFIT5, IFITM3, IGSF23, IL12RB1, IL15, IL18R1, IL23A, IL24, IL6ST, INSIG1, INSL6, IRF2BPL, ISCA1, ISG15, JAK2, JMY, JUN, KARS1, KCNH2, KLF10, KLF4, KLHDC7B, KPTN, KREMEN1, KSR1, KYNU, LAGE3, LAMP3, LARP1, LCN2, LHFPL2, LILRB4, LIMK1, LINC02798, LIPA, LIPM, LIPN, LTF, LTK, LUC7L, LY6E, LY86, MAFB, MAP2K6, MAP3K15, MCM7, MCRIP2, MED12L, MMP8, MORN3, MOV10, MPIG6B, MRFAP1L2, MT2A, MTHFD2, MVD, MX1, MXD4, MXI1, MYBPH, MYEF2, NAAA, NAT8, NCOA7, NCR3, NFKBIA, NIBAN2, NIPSNAP3B, NLRC5, NME4, NOC4L, NOD2, NPDC1, NR1D1, NR2F6, NRN1, NUP205, OAS1, OASL, OBI1, ODAD1, OLFM4, OLR1, OR2B11, OTOF, OXSM, P2RY10, P3H3, PADI2, PARP10, PARP12, PARP14, PARP9, PCED1B, PCGF5, PDCD1LG2, PDE6H, PDE9A, PF4V1, PGM5, PHF13, PHF24, PHGR1, PI4K2A, PLAAT4, PLCD1, PLEKHG2, PLSCR1, PLSCR2, PLXNB2, PML, PPBP, PRRG4, PSMB9, PSME2, PSTPIP2, PTGER2, PTGES, PUSL1, RAD51AP1, RAPGEF1, RASGEF1B, RBM11, RDH12, RETN, RGS1, RHOB, RHOC, RHOH, RHOU, RIGI, RIN2, RIPK2, RIPOR3, RMI2, RNASE2, RNASE3, RNF126, RNF213, RNF222, RPH3A, RRP1, RSAD2, RSPH14, RTP4, S100P, SAMD9, SAMD9L, SAMHD1, SCML1, SDC2, SEMG1, SERPING1, SERTAD2, SESTD1, SFXN4, SIGLEC1, SIGLEC12, SIGLEC15, SLBP, SLC12A1, SLC14A2, SLC26A8, SLC27A2, SLC30A1, SLC35A5, SLC41A2, SLC45A4, SLC67A2, SLFN5, SMARCD3, SMCO4, SMTNL1, SNRNP25, SNX20, SORT1, SP140, SPARC, SPATC1, SPATS2L, SPNS2, SPOCK2, SRBD1, SSB, STAT2, STMN3, STOML1, SUSD2, TARBP2, TARS1, TBC1D8, TEKT2, TENT4A, TEX53, TFEC, TGFBI, TGM3, THAP7, THNSL2, TIGD3, TIMM10, TLDC2, TLR5, TMC4, TMEM150B, TMEM158, TMEM176B, TMEM268, TMTC1, TMTC2, TNFAIP6, TNFRSF25, TNFRSF4, TNFSF10, TPP2, TPPP3, TRANK1, TRIM5, TRIM69, TSPAN13, TSPAN17, TSPEAR, TSPOAP1, TULP2, TUSC3, UBE2L6, ULK1, USP18, VAMP5, VAMP8, VCAN, VEGFB, VNN1, VPS18, VPS9D1, VRK2, WASHC1, WSB2, XAF1, XRN1, XYLT1, YBX3, ZBP1, ZBTB46, ZFP92, ZNF219, ZNF429, ZNF496, ZNF682, ZNF684
Column: Table_3.xlsx-TB-Gene_Ensembl_ID
Caption: The original contributions presented in the study are included in the article/ **Supplementary Material**  Click here for additional data file

Genes (456): AANAT, ABI3, ABTB3, ACO1, ACP6, ACTG1, ADA2, ADAM15, ADCY3, ADPRH, AGAP4, AGRN, AIM2, AKR1B1, ALKBH2, ALKBH7, AMIGO2, ANGPT1, ANKRD22, ANKRD9, ANO6, ANXA10, ANXA3, APOL1, APOL3, APOL4, APOL6, ARAP2, AREG, ARHGEF40, ARID5B, ATF3, ATG2A, ATP9A, BAIAP3, BATF, BATF2, BATF3, BBC3, BEST4, BHLHE40, BMPR2, BMX, BPI, BRCA2, BST2, BTN3A2, BTN3A3, BTNL3, C19orf12, C1QTNF7, C1orf35, C5, CACNA1E, CACNB4, CAMP, CAPG, CARD6, CASP1, CASP4, CASP5, CASP7, CAVIN2, CC2D2A, CCIN, CCL2, CCNJL, CD177, CD274, CD28, CD2AP, CD300E, CD69, CD86, CDKN1C, CETP, CFAP45, CHST2, CIB1, CIITA, CKS2, CLEC4D, CLEC6A, CLN8, CMPK2, CNGB1, CNTNAP3, COL13A1, COQ8A, CPNE5, CPVL, CREB3L2, CRISP3, CRY1, CTH, CXCL8, CYB561, CYP1B1, CYP27A1, DAAM2, DAPP1, DBP, DDX60, DDX60L, DEFB107B, DEXI, DHRS12, DHRS9, DHX58, DLG5, DMRTC2, DNAJB5, DNAJC15, DNMBP, DOT1L, DPPA3, DRC4, DRC8, DTX3L, DUSP2, DUSP5, DUSP7, DUSP8, EFHC2, EFNA1, EGR1, EGR2, EGR3, EIF1AY, EIF2AK2, ENPP4, EPB41L5, EPSTI1, ERLIN1, ETV7, EXOSC4, F3, FABP6, FANCL, FBXO39, FBXO6, FCMR, FCRL1, FERRY3, FGD2, FGF13, FLVCR2, FMNL2, FOCAD, FREY1, FRMD3, FRMD4B, GABBR1, GALM, GATA3, GBP1, GBP2, GBP3, GBP4, GBP5, GBP6, GCH1, GIMAP2, GIMAP6, GNB3, GNGT2, GPR157, GPR162, GPR19, GRAMD1B, GRAMD1C, GYG1, H1-2, H2AC15, H2BC18, H2BC21, H3C1, H4C3, H4C5, HBA2, HBB, HBD, HBG2, HERC2, HERC5, HERC6, HES1, HEY1, HIBADH, HLA-DMB, HLA-DPA1, HLA-DPB1, HLA-DRB5, HMOX1, HOXA1, HOXA2, HS2ST1, HSPA1B, HSPH1, IFI16, IFI35, IFI44, IFI44L, IFI6, IFIH1, IFIT5, IFITM3, IGSF23, IL12RB1, IL15, IL18R1, IL23A, IL24, IL6ST, INSIG1, INSL6, IRF2BPL, ISCA1, ISG15, JAK2, JMY, JUN, KARS1, KCNH2, KLF10, KLF4, KLHDC7B, KPTN, KREMEN1, KSR1, KYNU, LAGE3, LAMP3, LARP1, LCN2, LHFPL2, LILRB4, LIMK1, LIPA, LIPM, LIPN, LOC102723407, LTF, LTK, LUC7L, LY6E, LY86, MAFB, MAP2K6, MAP3K15, MCM7, MCRIP2, MED12L, MMP8, MORN3, MOV10, MPIG6B, MT2A, MTHFD2, MVD, MX1, MXD4, MXI1, MYBPH, MYEF2, NAAA, NAT8, NCOA7, NCR3, NFKBIA, NIBAN2, NIPSNAP3B, NLRC5, NME4, NOC4L, NOD2, NPDC1, NR1D1, NR2F6, NRN1, NUP205, OAS1, OASL, OBI1, ODAD1, OLFM4, OLR1, OR2B11, OTOF, OXSM, P2RY10, P3H3, PADI2, PARP10, PARP12, PARP14, PARP9, PCED1B, PCGF5, PDCD1LG2, PDE6H, PDE9A, PF4V1, PGM5, PHF13, PHGR1, PI4K2A, PLAAT4, PLCD1, PLEKHG2, PLSCR1, PLSCR2, PLXNB2, PML, PPBP, PRRG4, PSMB9, PSME2, PSTPIP2, PTGER2, PTGES, PUSL1, RAD51AP1, RAPGEF1, RASGEF1B, RBM11, RDH12, RETN, RGS1, RHOB, RHOC, RHOH, RHOU, RIGI, RIN2, RIPK2, RIPOR3, RMI2, RNASE2, RNASE3, RNF126, RNF213, RNF222, RPH3A, RRP1, RSAD2, RSPH14, RTP4, S100P, SAMD9, SAMD9L, SAMHD1, SCML1, SDC2, SEMG1, SERPING1, SERTAD2, SESTD1, SFXN4, SIGLEC1, SIGLEC12, SIGLEC15, SIGLEC5, SLBP, SLC12A1, SLC14A2, SLC26A8, SLC27A2, SLC30A1, SLC35A5, SLC41A2, SLC45A4, SLC67A2, SLFN5, SMARCD3, SMCO4, SMTNL1, SNRNP25, SNX20, SORT1, SP140, SPARC, SPATC1, SPATS2L, SPNS2, SPOCK2, SRBD1, SSB, STAT2, STK3, STMN3, STOML1, SUSD2, TAP2, TARBP2, TARS1, TBC1D8, TEKT2, TENT4A, TFEC, TGFBI, TGM3, THAP7, THNSL2, TIGD3, TIMM10, TLDC2, TLR5, TMC4, TMEM150B, TMEM158, TMEM176B, TMEM268, TMTC1, TMTC2, TNFAIP6, TNFRSF25, TNFRSF4, TNFSF10, TPP2, TPPP3, TRANK1, TRIM5, TRIM69, TSPAN13, TSPAN17, TSPAN7, TSPEAR, TSPOAP1, TUBB8, TULP2, TUSC3, UBE2L6, ULK1, USP18, VAMP5, VAMP8, VCAN, VEGFB, VNN1, VPS18, VPS9D1, VRK2, WSB2, XAF1, XRN1, XYLT1, YBX3, ZBP1, ZBTB46, ZFP92, ZNF219, ZNF429, ZNF496, ZNF682, ZNF684
Column: Table_3.xlsx-TB-Gene_Name
Caption: The original contributions presented in the study are included in the article/ **Supplementary Material**  Click here for additional data file

Paper: PMC10757339
